Gene lists read by software from the paper's tables and supplementary files (Rummagene). Names were converted to human gene symbols, whatever the organism studied; row order is not kept.

Genes (5): RGMA, NBL1, MDGA1, EDA2R, HAGH
Column: 11357_2023_Article_764.nxml--Symbol
Caption: Table **2**  Normalized expression levels of the 9 selected proteins based on elastic net regression for all participants and between global cognitive function categoriesAlpha-2-MRAPHAGHSiglec-9MDGA1EDA2RIL12NBL1NEPRGMA

Paper: PMC10651568
